Paper: PMC8664294 (part 2 of 2)
Gene lists read by software from the paper's tables and supplementary files (Rummagene). Names were converted to human gene symbols, whatever the organism studied; row order is not kept.

Column: elife-70992-supp2.xlsx-D_Venn-p3_CHIR_Up
Genes (434): PIK3R6 CHN2 SNX3 CCDC178 MSMP SV2B ASAH1 DTX4 SERPINB4 ABCB4 CTNNA2 PRRX1 KDM6B PON3 FRZB IFI44L GPR143 ABTB2 RBP1 ZIC3 SKAP1 CTHRC1 CCL2 WASF2 ANKH DDIT4 BACE2 MAP3K9 GUCY1A1 ERVH48-1 MPP7 SLC3A2 FLVCR2 QKI ONECUT2 ITGA11 XIRP2 CPNE5 TOX3 STK17A HS3ST1 RGS10 KLF12 OLFML2A CTTNBP2 CXCL11 NHSL2 HOMER3 CDKN2A VWA5B2 PPM1L DDC TG PLLP SLC6A8 TCN2 MYLK2 AP1S2 SESN3 FAM81B CYTH1 APOD PDRG1 ABCA8 ADRA1D IGF1 NBPF20 PCDH19 NR2F2 SALL1 SRPX2 ANKRD12 TBXAS1 CDRT4 MYRIP HMCN1 RAPGEF4 FABP5 A2M CMTM8 KCTD13 FHL1 PKD1L1 ARMCX4 DCLK2 SOX4 COL7A1 NOX4 COL4A4 ICAM1 IFI44 NUDT14 UBD KCNMB3 QPCT PCSK1 WDR86 UBE2E3 ANKRD11 ROR1 EBF1 GKN2 ZMAT4 SPAG6 TLR4 ALDH1A1 MT-ND2 HES1 TAFA1 SOX6 CHRFAM7A GRAMD2B EPHA4 HDAC9 CA2 TRAF3IP2 SLC2A1 TNFRSF11B SHROOM1 SERPINB3 PRXL2A TTC29 WSB2 BST1 FCER1G NTN4 CHKA DYRK1A ZAP70 TMEM140 HAP1 GDF15 FOXA2 TNFRSF11A RRAGC SAMD12 GOLGA8B SALL4 TTL TNFSF18 ILDR2 FAT1 NRARP SYNPR LY96 TCF7 RPL17-C18orf32 CEACAM1 NUDT10 RPL12 GATA2 GRK5 RNF175 ABL2 RND1 COLEC10 NT5DC2 ABCG2 AHRR APCDD1 BRI3 APOO JAG2 ZSWIM5 CAMK2N1 ENG GZMA NDNF PWWP3B CCNI LSR STK32B LIMS2 ACSM2A ACE MYO5B RHOB NPC2 RRAGD ARSL DNASE1 LPAR6 MYO1D SHISA2 LMBR1 BORCS7 ADAM22 NFKBIA DCC KLHDC8A CNTNAP3 CABLES1 SPRY4 TDRP ZIC4 STARD9 IRF2BP2 ID3 BMF GRID2 ARHGAP25 PLPP2 OR2I1 BZW2 YJEFN3 RPL23 LGALS9 CCL8 IGFBP3 ZNRF1 SPTA1 NFATC2 PCNX2 IL17RD ADAMTS19 CUBN INSM2 PABPC1 ABCA4 MFNG CA8 TMEM144 EMCN PDE10A FAM124B DENND2B ABCB9 SLC18A1 LTB MAN1A1 MOB3B CD69 CDH2 RIPK4 CASZ1 CNTNAP3B NOSTRIN TSPAN13 CSK MMP28 CD200 KIF21A CNTNAP2 LPL NTF3 LEF1 CHD3 COL3A1 ITM2A PCSK2 GRIK4 GIMAP5 BPGM TCIM RPS6 CELF2 CPVL TXNIP SPARCL1 ENTREP2 VIT ABCA1 LINGO2 PRR29 GPM6A JAM2 CSRNP3 RGCC AXIN2 RNASE6 MATN3 HLA-DMB TMEFF2 TNFRSF4 MLF1 HSD11B1L PDE1A SMOC1 MALT1 MKNK2 CSRP2 CYP1A1 H2BC5 NREP ZFP36L2 CTIF GFRAL KLHL14 SOX11 PPM1H SNN CD34 SCUBE1 OPRK1 NHS ISL1 GTF2IRD2B UBE2E2 CD53 ZNF436 NID2 C1orf54 RAB3C LMX1B ZNF462 LFNG PRTG COL15A1 SLC12A2 UBXN10 CASP4 TMEM37 ROBO2 MPRIP GGT5 HSBP1L1 INHBA COA8 DPEP1 TENM2 ADAM28 TCF3 VSIG1 CAVIN2 CTSG EGFL8 FGF13 GRAP VWF BANK1 SLC16A14 RELL1 LDLRAD4 CLIC5 RGS16 PIP5KL1 MEX3A SIRPB2 NLRP14 SAT1 NXPH3 SLC16A6 KIF1A SCN3A PKP4 GRPEL2 ELAVL2 HOXD8 SYN2 SELE ALOX5AP INSR GALNT18 OCIAD2 AGAP3 C3AR1 FHOD3 ILRUN EFNB1 CLGN VNN1 TLL1 ATRNL1 TEAD1 LRRC36 RND3 TMEM255B FGF2 INPP5A IL32 CSF1 IL1A HOXA11 CITED4 RRAGB SLCO2B1 GNG2 HPGD EVL SMPD1 RPP25 MAB21L1 ENC1 CYP3A7-CYP3A51P RASL10B DKK2 CYP1B1 AUTS2 LRMDA ZNF443 TBC1D4 MT-ND1 SOCS2 LAYN SHC2 REEP1 CCDC144A CSMD1 TRPS1 CYB561 CHRNA7 CXCL10 CCDC184 IGFBP4 HPR SNTB1 NCALD CX3CL1 RPL13A GABARAPL2 CACNB4 DYNLT5 TRPC6 NAV2 NXN CCNY HOOK1 MYO1B TET3 HOXD9 CRMP1 GSG1L ROR2 DOK6 FOXC1 STXBP5 CYB5A EPHX1 PCDHA2 ITPKA CTXN3 MMD SMPX ZNF705A

Column: elife-70992-supp2.xlsx-D_Venn-p3_CHIR_Down
Genes (895): RACGAP1 POSTN PTPRU CDK1 ATPAF1 POLA1 ABHD14B NTNG1 SLC22A16 ZNF395 FZD4 EXT1 CCR4 MPP2 TACSTD2 HMGCS1 GPC1 NAAA CCNA2 PDGFRL AMPH SLC2A10 MT2A CBLN2 KCNG1 KIF23 WNK4 KIF14 SCG2 ERAP2 ACY1 PCDHAC2 EVC2 PCSK5 GALK1 VWA5A ESCO2 ADAP1 PIMREG PLAT POLD1 GBP4 LRP8 CD68 SYNE1 ACOT1 CLDN1 OLR1 NUP210 NHERF1 TMEM97 MCM2 CCDC3 LRP11 RYR3 DIAPH3 TRIP13 DEPTOR ANKRD1 PDE4A RBPMS2 NBR1 VDR GBE1 BDNF THBD GATA6 RIPOR2 IL15RA PRIM1 C12orf75 THY1 ARHGAP24 ELOVL6 ZDHHC15 PAPPA2 QPRT STAT6 CAT SPON2 ZNF202 MARVELD1 PLD1 EMID1 HMGN2 CPA4 CENPF GSDMD ID4 PLP2 TRPV2 TMEM150C LOX WDR76 PSTPIP2 DENND2A BRINP1 PDGFRA TPM2 PPP1R3C DEPDC1 ABTB1 PPP1R3B FAM20C TFEB HIF3A TDRKH STIL OPCML BRCA1 MAPRE2 NEK7 PCLAF NUMBL RICTOR SLC16A1 SELENBP1 KIFC1 AKAP19 MEGF10 BCKDHA CUL9 PLCB2 SLIT2 TOP2A AFAP1L2 NCAPD3 CDA IRF6 NPR1 ABCA2 ARAP2 PDLIM3 SKA3 LDB2 MASTL PLA2G3 DPYSL3 OSBPL6 TANK KLHL4 JMJD8 IMPA2 TPBG CLDN4 LYVE1 VAT1L P3H3 LPIN1 UBE2C KCNH7 KCNQ3 SGMS2 EMP2 CDCA3 TYRP1 ADGRG1 CR1L ST3GAL6 CD38 CENPU LGALS3BP ITPR3 CDC45 BMPER CRHBP ADGRF4 SFXN2 BORA UHRF1 SKA1 ACTBL2 MRC2 RHBDF1 TMEM63A F2RL3 CES1 ARHGAP20 MEGF6 FOXC2 FAXDC2 KLK6 GINS2 ADCY3 CDO1 NCAPH GSTT2B TTK MASP1 FAM131A CKAP2L APOBEC3F CEP55 DYNC1I1 E2F8 DKK1 GALNT8 PTGER3 DOK3 PLK1 DLGAP5 PAPPA UNC13D KCND2 TMCC3 SORBS3 CHTF18 RNF144B PDK4 CSF2RB SERTM1 OSBPL5 SCARA3 CHAF1B CDC6 SPC25 DLG3 RGL1 IGSF8 HTR1B FABP3 PTN BDKRB1 SEMG1 JAK1 STEAP1 GALNT16 LRRC17 POGLUT3 KIRREL1 PNMA2 SYNE3 FBN2 NAPRT PBX1 ABI3 AQP1 KRT8 RAD54L LRRC8E DCLK3 MCM5 ADRB3 ADAM9 LYPD6B TBXA2R TNFSF4 DUSP16 GALNT5 XG MOV10 CNTN3 CSMD2 CD248 PAN2 PRKCD KRT80 HPRT1 BMP6 GINS1 SYNGR1 ADGRB2 UGDH THSD4 HMGB2 C1QTNF6 SARM1 CLCF1 GPR176 OAS3 SRPX HMCN2 DHFR KCNJ5 TMEM178A MELTF SHISA3 PELI2 TCF19 NUSAP1 TAGLN IMPDH1 ELFN1 PNMA8B ASPH GIPC3 C1orf21 UBASH3B REPS2 ACADS RECQL4 LMNA KDELR3 FZD2 UACA TRPA1 WWTR1 GPRC5C DSG2 MOB3C HASPIN SULT1A1 MSC PLCL1 AGFG2 CD14 E2F1 FOXL1 KIF18B FAM81A CLDN23 CENPE MCM10 TRIM14 ART4 CCDC136 NOTCH2 DDIT4L GALNT1 NDRG4 APH1B SNED1 C7 PALLD IL17RC AURKA CDCA5 GGTA1 COL1A2 GAREM2 EMP3 GDF6 THBS2 ADAM23 PTGIR GPAT3 LLGL2 USP1 MDFI GLDC MBNL1 EDNRB DNASE2 CDC20 CERCAM HK2 PLPP3 CHEK1 COPZ2 NEMP1 PHF19 PLEKHA6 FBLN5 HPSE DNMT3B FXYD6 ECE1 SPP1 GPRC5A GATM NNMT PHYHD1 PRR16 BEND5 TMOD1 RGS4 KLHL21 IGFBP5 STYK1 MRAP2 GALNT17 C3orf18 VGLL3 ERBB2 SPSB4 ZBTB42 ADRA2A PYCR1 BMP3 MXRA8 ANO5 HEY1 MCM7 ERLIN1 CORO2A TM7SF2 EPDR1 SCD5 SV2A MME CDH24 ZNF655 SSH3 ARSJ AK4 LY6E RASGRP2 SACK1D PCDH7 ATP10D CDHR1 C8orf33 RRM2 MARCHF4 APOBEC3B TYSND1 STBD1 ITGA4 CLU CERKL GPR39 SGSM1 MAD2L1 COLGALT2 NUDT4B IL33R ABCB6 TIMELESS PLAUR SLC46A3 FANCD2 EHBP1L1 TIMP3 ADGRL3 PCDH9 HELLS NUF2 COLEC12 STING1 CCNE1 POLE2 JPH2 MYRF CMPK2 KRT7 TNC PRTFDC1 MACROH2A2 RAB11FIP1 DERL3 NRK KIT TENT5B L1CAM CNN1 BOC ELAPOR2 MAGEL2 PRC1 CCNO INSIG1 TGFBR2 TNS2 OPLAH ENO2 MAP3K6 OBSL1 ALDH6A1 UCP2 CDC42EP4 MYO7A CLEC4M CCNF TMCO6 BUB1 FKBP5 KIF2C PDLIM4 SLC30A3 FRAT1 SIRPA ACOT11 ACTG2 CHST3 COL5A3 KNTC1 MYC GTSE1 E2F2 SPOCD1 PODN VTN ENTPD3 KHK NT5C NSG1 CAMK2B ARHGEF16 GBP2 SLC9A9 BIRC5 ARHGAP4 BLM DTL DERA CEP128 CSRP1 MAPK13 RRM1 ACAT2 FANCI GPC6 NOS3 EHD2 SERPINF1 SYNC P4HTM SLC16A9 MEST CAPN5 ITIH5 TGFBR3 SPATA20 STC2 MAP1A FGF10 ACSL3 ABR LITAF IL27RA CGREF1 TBX18 TGFB1I1 TEX15 KNL1 PHETA2 FBN1 FANCG TRIP6 ADD2 CPA3 PLXNA4 CREB3L4 CADM1 RAB34 DDR1 NCR3LG1 LRP1 PBK ZBTB16 RADIL ESPL1 SH3BP1 MEIS1 ZNF367 CCN1 VSIG10 KCNK6 GCNT1 MICB CNTN1 SAPCD2 MAMLD1 ST6GALNAC2 PYCARD ACRBP ZGRF1 NCAPD2 ORAI3 TRIM65 PKMYT1 ERRFI1 CACNA2D1 PCSK9 MPZL2 ST6GAL1 CAPG CYBRD1 PLK4 WEE1 LPAR5 SLFN11 PKN3 BST2 SLC7A2 FKBP10 FERMT3 ZNF467 IGSF11 COL5A1 GLIPR1 NDC80 KIF4A BCL6 EFEMP2 COL16A1 NUDT4 CD6 SGO1 FIBIN ARHGEF10L GRIN3B CDCA7 PLXDC2 CCDC8 CCIN SFRP1 RAD51AP1 MELK TPST1 SDC4 RPH3AL SEZ6L2 SLC43A1 TNS1 EXOC3L2 CPXM1 KAZALD1 ME3 TMEM35A NLRP1 NPPC CTNNAL1 CLMN POLA2 CGA NLRX1 ZNF185 CADPS2 DOCK5 GALNT2 MYO1C LCP1 SCN3B BTN3A2 CDKN3 DOCK11 KIF15 WWC1 HBP1 ATG2B HJURP ANGPTL4 PCDH20 PITX1 DGKA CDT1 LGR4 DDX11 TMEM163 AIFM2 UBA7 CAND2 SETD6 TUFT1 COL1A1 PCDH18 GPR37 NCAPG2 SPAG5 PFKP DGKK NCAPG MFAP2 LY6H CDC25A AEBP1 MEIS2 DNA2 PVR ST6GAL2 GALNT6 GGT7 VASN CLCN3 TMEM100 DARS2 APOBEC3C EMB CD44 ADAMTS9 GAL PLAU CAMK1 VEPH1 CRYBG1 B3GNT8 PDLIM2 DAAM2 HOXC6 POLQ FANCA SLC29A2 COQ8A MYO1E MKI67 HSD17B8 CDK14 PLVAP GLIPR2 GPR162 CLSTN3 NEFM NEIL3 TMT1B SOX9 CBR3 ARHGAP11A STAT5B MAP3K7CL SERPIND1 EXO1 SLC39A14 BLVRA ITGA3 TPX2 KLHL13 PCDH10 NIPAL3 SHISA4 FBXO21 ST8SIA6 MCM6 ST8SIA2 PTGES3L DPP7 KCNB2 PRR11 GFPT2 ZNF619 P2RX7 GLT8D2 PPM1J MIS18BP1 CDCA2 MYL9 SEMA3A ABO CREB3L1 HMMR POPDC1 SLC14A1 SCN5A FGF1 PTGER2 SLC43A3 CCNA1 ARHGEF39 FLNC MYOZ2 TYMS GAMT EFEMP1 TACC3 ETV1 SUV39H1 ARHGAP10 PM20D2 ANTXR1 TROAP SLC7A5 SRC SEMA3F CENPA PRPS2 SERPING1 UBALD1 SLC12A8 ATAD2 CCNE2 EHHADH NPTX2 PLAAT3 CCNB2 AS3MT KIF24 TBL3 SUSD5 C1S CCN4 ST6GALNAC1 MALL LMNB1 TK1 STMN2 CCL7 SLCO3A1 COL6A1 PTX3 PSRC1 INA NTRK2 CLSPN BUB1B NBL1 AXL DTX3L SYT9 MYBL2 RNASEH2A HMGA1 PARP9 GNA14 ISG20 THBS3 OLFM1 TGM2 ASF1B SLC27A3 PDGFRB EVA1C SORBS1 ANGPT1 NDST3 PRSS23 PALM2AKAP2 WDR24 KIF22 ADAMTS12 REN TUBA4A RAI2 GSTM4 AURKB NEXN CDH4 LOXL1 KRT18 C2CD4A STEAP3 KIF20A KRT19 LRIG3 FOXM1 LUM CDCA8 PRKD1 SCARF2 CCDC80 P3H2 ASTN1 HSPA12B H6PD GSAP SMC2 RSPO3 TEK AKAP12 VCAM1 MSN MGLL RASL10A CALN1 MFSD2A IL6R ADPRH SLC25A43 P2RX4 OIT3 PCSK6 RTN1 GMPPB ASPM PARP4 ADCY7 ACKR3 TNIK SUN2 WNT5A FAM111B SLC1A1 PITPNM1 MAN2A1 AK5 HHIP TMPO PDLIM1 TINAGL1 CDC7 POC1A MCM4 ARSI S100A6 DBNDD2 CDC25C PKDCC EGFR GYG2 EMP1 RMI2 CCNB1 CDKN2C SHCBP1 THEMIS2 RAD51 TMTC1 SLITRK4 NYNRIN UNC5C STON2 KIF11 CENPM SPC24 OAF CEBPD
